Paper: PMC12255755
Source: Rummagene, which extracts columns of genes from supplementary tables. Genes are given as human symbols even where the study used another organism, and not in the table's order.

Column: 41408_2025_1326_MOESM2_ESM.xlsx-Supp_Table_5-Supplemental_Table_5_Lymphoma_driver_mutation_list
Genes (49): ABL1, ACTB, ACTG1, ANKRD17, ARID1A, ARID1B, ARID5B, ATM, ATR, B2M, BCL10, BCL11A, BCL2, BCL2L11, BCL6, BCL7A, BCR, BIRC3, BIRC6, BLM, BRAF, BTBD3, BTG1, BTG2, BTK, CALR, CAMK2D, CARD11, CASP8, CBLB, CCL4, CCND1, CCND3, CD22, CD274, CD36, CD58, CD70, CD79A, CD79B, CD83, CDC73, CDKN2A, CELSR2, CHD1, CHD8, CHEK2, CHST2, CIITA

Column: 41408_2025_1326_MOESM2_ESM.xlsx-Supp_Table_5-Unnamed_2
Genes (48): BRINP3, COQ7, CREBBP, CRIP1, CTNNB1, CUL4B, CXCR4, CXCR5, DCAF6, DDR2, DDX10, DDX3X, DDX6, DICER1, DNMT3A, DOCK1, DTX1, DUSP2, EBF1, EEF1A1, EP300, ETS1, ETV6, EZH2, FAS, FBXW7, FHIT, FIP1L1, FLT3, FLT4, FOXC1, FOXO1, FOXP1, FUBP1, FUS, FUT5, GABRA2, GNA13, GNAI2, GNAS, GOLGA5, GPC5, GRB2, GRHPR, H1-2, H1-3, H1-5, HASPIN

Column: 41408_2025_1326_MOESM2_ESM.xlsx-Supp_Table_5-Unnamed_3
Genes (48): H1-4, H2AC17, H2AC6, H2BC12, H2BC21, H3C2, HLA-A, HLA-B, HLA-C, HLA-DMA, HLA-DMB, HNF1B, HNRNPD, HNRNPH1, HNRNPU, HRAS, HVCN1, ID3, IDH1, IDH2, IGLL5, IKBKB, IKZF1, IKZF3, IL16, IL4R, IL6, INO80, IRF4, IRF8, ITPKB, JAK1, JAK2, JAK3, JUNB, KCMF1, KIT, KLF2, KLHL14, KLHL21, KLHL6, KMT2D, KRAS, LAMA5, LCOR, LIN54, LRIG3, LRP1B

Column: 41408_2025_1326_MOESM2_ESM.xlsx-Supp_Table_5-Unnamed_4
Genes (50): KMT2C, LTB, LYN, MAGT1, MAML2, MAP2K1, MAP4K4, MARK1, MCL1, MECOM, MEF2B, MEF2C, MET, MGA, MPEG1, MS4A1, MSH2, MSH6, MTOR, MYB, MYBPC2, MYC, MYD88, MYOD1, MYOM2, NANOG, NAV1, NCOR1, NCOR2, NF1, NFKB1, NFKB2, NFKBIA, NFKBIE, NFKBIZ, NLRC5, NLRP8, NOL9, NOTCH1, NOTCH2, NRAS, OSBPL10, P2RY8, PAPOLG, PARD3, PAX5, PCLO, PCM1, PDE4DIP, PHF6

Column: 41408_2025_1326_MOESM2_ESM.xlsx-Supp_Table_5-Unnamed_5
Genes (50): PIK3CA, PIK3CD, PIK3R1, PIM1, PIM2, PLCG1, PLCG2, POU2AF1, POU2F2, PPP1R9B, PPP4R3A, PRDM1, PRKCB, PRKDC, PRPS1, PTEN, PTPN1, PTPN11, PTPN14, PTPN6, PTPRD, PTPRK, RAD9A, RARA, RB1, RELN, RFX7, RFXAP, RHOA, RRAGC, RUNX1, S1PR2, SCRIB, SETD1B, SETD2, SETD5, SF3B1, SGK1, SH2B3, SIN3A, SMARCA4, SOCS1, SPEN, STAT3, STAT5B, STAT6, SWAP70, SYK, TAF1, TAP1

Column: 41408_2025_1326_MOESM2_ESM.xlsx-Supp_Table_5-Unnamed_6
Genes (42): CDC50A, NSD2, TBL1XR1, TBX22, TCF3, TCL1A, TET2, TGFBR2, TIPARP, TLN2, TLR2, TMSB4X, TNFAIP3, TNFRSF14, TOX, TP53, TRAF3, TRIP12, TRRAP, U2AF1, UBE2A, UBR5, UNC5C, UNC5D, USP6, USP7, VPS13B, WAC, WEE1, XBP1, XPO1, YY1, ZBTB7A, ZC3H12A, ZEB2, ZFAT, ZFHX3, ZFP36L1, ZFX, ZNF292, ZNF423, ZNF608
